Paper: PMC10239520
Source: Rummagene, which extracts columns of genes from supplementary tables. Genes are given as human symbols even where the study used another organism, and not in the table's order.

Column: 41598_2023_Article_35661.nxml--Breed_and_diet
Caption: and specifically involved in these processes are presented in Tables 2, 3, 4 and **5**  Genes involved in muscle growth differentially expressed between cattle divergent for RFICH-H1CSRP3EGR1MYH6SPXHF-H1FOSBMYL6BCH-ZGHF-H2PAMR1CH-H2MYH4
Genes (8): FOSB, MYH4, EGR1, PAMR1, MYH6, SPX, MYL6B, CSRP3

Column: 41598_2023_35661_MOESM1_ESM.xlsx-Supplementary_table_1a-Unnamed_2
Caption: generated for all samples, with approximately 22 million reads per sample on average (range: **1**)  Supplementary Table 1
Genes (35): PLG, EGR1, HES1, AHSG, CP, CHRND, SDS, TNNT2, HPX, CIDEC, SPX, INHA, SERPINA3, NDUFA3, VTN, TBX3, MTUS2, MYH6, NFKBIA, BTG2, ORM1, MYH8, BDP1, FGB, HLA-DQA2, CISH, ARRDC2, NR4A3, SOX18, CSRP3, PLEK, C5, NMRAL1, MICAL2, FGG

Column: 41598_2023_35661_MOESM1_ESM.xlsx-Supplementary_table_1b-Unnamed_2
Caption: generated for all samples, with approximately 22 million reads per sample on average (range: **1**)  Supplementary Table 1
Genes (15): CIDEC, MICAL2, ADIPOQ, GSTM3, RPL12, THRSP, SCD, TRARG1, APOLD1, MYH6, NPR3, CCN2, SERPINE1, FABP4, MYH4

Column: 41598_2023_35661_MOESM1_ESM.xlsx-Supplementary_table_1c-Unnamed_2
Caption: generated for all samples, with approximately 22 million reads per sample on average (range: **1**)  Supplementary Table 1
Genes (19): THRSP, FGB, FGG, PCK2, FABP4, OAS1, ACSM1, ADAMTS8, ALB, ELOVL6, IDO1, MX1, SCN3B, ADIPOQ, TRARG1, MYH6, CIDEC, CKB, FASN

Column: 41598_2023_35661_MOESM1_ESM.xlsx-Supplementary_table_1d-Unnamed_2
Caption: generated for all samples, with approximately 22 million reads per sample on average (range: **1**)  Supplementary Table 1
Genes (29): ANGPTL8, CIDEC, ZMIZ2, CYP4B1, TRARG1, HBD, FOS, FOSB, FABP4, MT-ND3, MAP3K14, CLPTM1, MYH6, RPL12, ART5, ELOVL6, ORM1, RPL38, THRSP, EEFSEC, ADAMTS8, ASCC1, ETV4, MYL6B, NR4A2, MT-CO3, PRR33, ZNF628, CSRNP1

Column: 41598_2023_35661_MOESM1_ESM.xlsx-Supplementary_table_1e-Unnamed_2
Caption: generated for all samples, with approximately 22 million reads per sample on average (range: **1**)  Supplementary Table 1
Genes (70): FZD9, FCN1, SLC27A6, CTSS, LCP1, RPS3A, ZC3H12A, KCNE5, NMRAL1, TRMT13, NR4A2, SELL, S100A12, ACTC1, HBD, PTPRC, CD248, LYZ, METTL21C, EGR1, RESF1, UBD, CASP4, IFIT3, BIN2, TUBB1, ROCK2, SAMD9, ADAM9, GBP1, SRGN, CD53, SDS, SNX10, NPR3, AQP4, ACKR4, CSF3R, SYN1, SSC5D, GADD45A, MYO1F, FOXO1, ZNF385B, IDO1, MAGIX, NTN4, POSTN, GMFG, CD3E, STK17B, SLC4A7, BDH1, ZAP70, PAMR1, DOCK2, CREB5, SPN, ZFPM1, USP45, CDC25B, VNN2, ZNF628, ARHGAP45, ATG101, GIMAP8, CD55, EML6, AJM1, ACHE

Column: 41598_2023_35661_MOESM1_ESM.xlsx-Supplemental_table_1g-Unnamed_2
Caption: generated for all samples, with approximately 22 million reads per sample on average (range: **1**)  Supplementary Table 1
Genes (22): ANGPTL2, MIDN, FOSL2, ZFP36, JUN, CACNG7, PIM1, CCN1, CCDC190, COQ10B, PLIN5, ZC3H12A, NR4A2, JUNB, NR4A1, CEBPD, FOS, NAV2, DDIT4, BTG2, FOSB, KLF11

Column: 41598_2023_Article_35661.pdf-1-Symbol
Genes (11): ANGPTL8, PDK4, THRSP, FABP4, SLC27A6, ELOVL6, CIDEC, FASN, ADIPOQ, TRARG1, SCD

Column: 41598_2023_Article_35661.pdf-2-Symbol
Genes (13): LCP1, IDO1, CD53, ZC3H12A, SPN, ARHGAP45, PTPRC, UBD, S100A12, ZAP70, CD3E, SAMD9, CASP4

Column: 41598_2023_Article_35661.pdf-3-Symbol
Genes (6): CKB, CYP4B1, HPX, NDUFA3, GSTM3, NR4A3

Column: 41598_2023_Article_35661.pdf-4-Symbol
Genes (11): SPX, FOSB, MYL6B, CSRP3, BTG2, MYH6, FOS, EGR1, MYH4, PAMR1, ACTC1
